Paper: PMC5235373
Gene lists read by software from the paper's tables and supplementary files (Rummagene). Names were converted to human gene symbols, whatever the organism studied; row order is not kept.

Column: pone.0169908.s003.xlsx-Hypothalamus_18S-Unnamed_5
Caption: Effect of orexin-A on weight evolution, caloric intake, energy expentidure, glucose and insulin values, Ox1R expression in pancreas and hypothalamus gene expression of neuropeptides and receptors involved in food intake.n = 8. A t-test was performed and significant differences are indicated *P<0.05, **P<0.01 (data orexin A dec 6.xlxs).(XLSX)  Click here for additional data file
Genes (6): POMC, AGRP, CARTPT, NPY, CRH, MC4R
